Gene lists read by software from the paper's tables and supplementary files (Rummagene). Names were converted to human gene symbols, whatever the organism studied; row order is not kept.

Genes (5): SELL, PTPRC, CD28, CD4, CD8A
Column: Table1.docx-2-Marker

Paper: PMC12235265
